Paper: PMC9495269
Gene lists read by software from the paper's tables and supplementary files (Rummagene). Names were converted to human gene symbols, whatever the organism studied; row order is not kept.

Column: v1.xml-Table_2-Expression
Genes (5): COL1A1, COL2A1, MMP13, COL11A2, COL10A1
